Paper: PMC2964401
Gene lists read by software from the paper's tables and supplementary files (Rummagene). Names were converted to human gene symbols, whatever the organism studied; row order is not kept.

Column: v1.xml-Table_4-Gene
Genes (6): MTNR1B GCKR SLC30A8 G6PC2 TCF7L2 GCK
